Gene lists read by software from the paper's tables and supplementary files (Rummagene). Names were converted to human gene symbols, whatever the organism studied; row order is not kept.

Genes (185): APOBR, SLC6A2, BCL7C, ZNF668, CNEP1R1, ZNF843, PRSS53, TUFM, PYDC1, RPGRIP1L, DCTPP1, SPN, VPS35, TBC1D10B, PRR14, CES1, BOLA2B, NKD1, ATXN2L, MT4, BCKDK, ORC6, NUPR1, SULT1A3, KRABD5, AMFR, MT1G, QPRT, ZNF646, CD19, CLN3, MYLK3, EIF3CL, OGFOD1, MT1B, CHD9, BRD7, TP53TG3, ARMC5, ABCC11, SETD1A, IRX5, CFAP119, COX6A2, ITGAX, SIAH1, PRRT2, KIF22, LONP2, STX1B, CDIPT, PHKG2, ARL2BP, SLC12A3, TAOK2, HSD3B7, PRSS8, N4BP1, FBRS, CBLN1, SULT1A1, C16orf54, PLLP, FIMP1, CTF1, SEZ6L2, TENT4B, LPCAT2, CAPNS2, NFATC2IP, IRX6, ADCY7, RUSF1, GDPD3, LAT, XPO6, ALDOA, DOK4, SNX20, PPP4C, ZNF689, MT1E, SLX1A, BOLA2, CYLD, TMEM219, ABCC12, SULT1A4, FBXL19, PHKB, PRSS36, MAPK3, BBS2, STX4, MT1F, SLX1B, MT1A, RSPRY1, CPNE2, PYCARD, CORO1A, TOX3, SEPHS2, DNAJA2, ZNF267, CCL17, CCL22, NUP93, INO80E, CIAPIN1, ITGAM, ZNF771, RBL2, SPNS1, ZNF768, MMP2, HDIP1, ITGAD, MT2A, MT3, IL27, MYL11, YPEL3, MAZ, C16orf78, ORAI3, MVP, TP53TG3B, CES5A, CX3CL1, SHCBP1, SGF29, NETO2, DOC2A, ZNF764, RNF40, SH2B1, HIRIP3, HERPUD1, ZNF629, FTO, RABEP2, KAT8, IRX3, GPT2, ZNF48, CETP, NLRC5, ZNF688, VKORC1, GSG1L, ZNF747, ATP2A1, NOD2, SBK1, TLCD3B, ITFG1, KCTD13, CD2BP2, SULT1A2, NUDT21, SLC5A2, ZG16, HEATR3, GNAO1, SALL1, TGFB1I1, POLR2C, TRIM72, COQ9, AKTIP, SRCAP, TBX6, MT1X, MT1H, ASPHD1, MT1M, PAGR1, AHSP, ZNF423, FUS, EIF3C, ITGAL, PSME3IP1, ZNF785
Column: jmedgenet-2011-100635-s1.xls-RefGene_in_sequenced_region-name2
Caption: Supporting Statement

Paper: PMC3261727
